Paper: PMC8335989
Gene lists read by software from the paper's tables and supplementary files (Rummagene). Names were converted to human gene symbols, whatever the organism studied; row order is not kept.

Column: 13578_2021_671_MOESM3_ESM.xlsx-Sheet1-Unnamed_3; 13578_2021_671_MOESM1_ESM.docx-3-Genes
Caption: Additional file 3: The densitometric data of western blot images
Genes (6): GAPDH, FOXD1, BMI1, CD44, ALDH1A1, SNAI2
